Paper: PMC12342802
Gene lists read by software from the paper's tables and supplementary files (Rummagene). Names were converted to human gene symbols, whatever the organism studied; row order is not kept.

Column: bbaf399.nxml-Table_7-Protein_name
Genes (10): ABCB1 TNF CYP3A4 AR CASP8 CASP3 NOS2 CYP2E1 CPA6 PARP1

Column: bbaf399.nxml-Table_8-Protein_name
Genes (10): EDN1 MMP9 PDE4A CASP3 NFKBIA IL4 BAX AKT1 PDE10A CYP1A1

Column: bbaf399.nxml-Table_10-Target
Genes (17): NR3C1 DMD CAT GABRA5 PTGS1 HTT CYP2C9 GABRA2 GSTP1 PTGS2 HDAC7 DTL HSP90AA1 MCM7 MMP1 F10 IL1B

Column: bbaf399.nxml-Table_10-Target_1
Genes (16): TOP2A TLR4 AR F2 PTGS1 IGF1 AKR1C3 DPP4 CYP2C9 NR3C1 ARF6 GABRA2 IL2 TGFBR2 ASNS CA2
